Paper: PMC8862527
Gene lists read by software from the paper's tables and supplementary files (Rummagene). Names were converted to human gene symbols, whatever the organism studied; row order is not kept.

Column: 12864_2022_8379_MOESM4_ESM.xlsx-AB-Unnamed_5
Caption: the PPI network of A vs. B was reconstructed from 123 gene symbols (Figure **4**)  Additional file 4: Table S4. The data sets of protein–protein interactions
Genes (152): ABI3BP ACTA1 ACTA2 ACTN2 ADRA1A ANGPT1 ANGPT2 ANKRD1 ARHGEF25 B3GALT2 BMF BNC1 C1QTNF3 CD83 CDH13 CHL1 CHMP4C CHRM4 CHRNA2 CLCN4 CLDN1 CLEC9A CNN2 COL15A1 CORO6 CPED1 CROT CRYAB CTTNBP2 DAPP1 DHRS9 DLX3 DOCK4 ENHO ENPP2 EVI2A FABP4 FBLN5 FBN1 FGD4 FGD6 FGF7 FST FYN GABRA4 GABRB1 GABRE GALNT14 GALT GJA5 GLDN GM2A GNG11 GNG4 GPR68 GPRIN3 GSTA1 GYG1 HAS2 HECW2 ID3 IKZF2 IL11RA INHBE ISLR IVNS1ABP KCNAB1 KCNK3 KCNK6 KIAA1217 KIF5C KITLG KLF4 LAMA4 LBH LEF1 LEPR LHB LHFPL6 LMO4 LPAR1 LRRC3B LRRTM4 MEF2C MID1 MMP13 MYLK NDNF NEK6 NEU3 NOG NPNT NPY1R NREP OLFML2B OSR1 P4HA1 PAMR1 PFKFB3 PGM5 PIK3R3 PITX2 PLA2G4A PMAIP1 PRRG3 PRSS23 RAB27B RAB31 RAB7B RARG RASGRP3 RASL12 RASSF9 RBM24 RDH5 REEP2 RGS4 RHCG RIMS2 RTKN RUNX1T1 S100A4 SCAMP5 SCUBE2 SELENBP1 SEPTIN4 SLC16A10 SLC16A7 SLC27A6 SLC39A8 SLC60A1 SLC6A17 SLC9A9 SPARCL1 SPRN ST6GAL1 TCIM TENT5B TFPI2 TKTL1 TMEM229B TMEM38A TMOD1 TMPRSS11A TNFAIP6 TNNI3 TP53I11 UHRF2 UQCR10 WASF1 WNT5A ZCCHC12

Column: 12864_2022_8379_MOESM4_ESM.xlsx-AB-Unnamed_9
Caption: the PPI network of A vs. B was reconstructed from 123 gene symbols (Figure **4**)  Additional file 4: Table S4. The data sets of protein–protein interactions
Genes (86): ABI3BP ACTA1 ACTA2 ACTN2 ADRA1A ANGPT1 ANGPT2 ANKRD1 ARHGEF25 BMF BNC1 C1QTNF3 CD83 CDH13 CHL1 CHRM4 CHRNA2 CLCN4 CLEC9A CNN2 COL15A1 CORO6 CROT CTTNBP2 DAPP1 DHRS9 DLX3 DOCK4 ENPP2 FABP4 FBLN5 FBN1 FGD4 FGD6 FGF7 FST FYN GABRA4 GABRB1 GALNT14 GALT GJA5 GLDN GM2A GNG11 GNG4 GPR68 GSTA1 GYG1 HAS2 HECW2 ID3 IKZF2 INHBE ISLR KCNK3 KIAA1217 KLF4 LAMA4 LPAR1 LRRC3B LRRTM4 MEF2C MID1 MMP13 MYLK NEK6 NPNT PAMR1 PGM5 PIK3R3 PLA2G4A PRSS23 RAB27B RAB31 RAB7B RASGRP3 RASL12 RHCG RIMS2 SCUBE2 SELENBP1 SLC16A10 SLC39A8 SPARCL1 TFPI2

Column: 12864_2022_8379_MOESM4_ESM.xlsx-AB-Unnamed_10
Caption: the PPI network of A vs. B was reconstructed from 123 gene symbols (Figure **4**)  Additional file 4: Table S4. The data sets of protein–protein interactions
Genes (93): ACTA2 ACTN2 ANGPT2 ARHGEF25 CD83 CDH13 CHL1 CHRM4 CHRNA2 CLCN4 CLEC9A CNN2 COL15A1 CORO6 DAPP1 DOCK4 FABP4 FBN1 FGD4 FGD6 FGF7 FYN GABRA4 GABRB1 GABRE GLDN GM2A GNG11 GNG4 GPR68 HAS2 HECW2 IKZF2 IL11RA INHBE ISLR IVNS1ABP KCNK3 KCNK6 KIAA1217 KITLG KLF4 LAMA4 LHB LMO4 LPAR1 LRRC3B LRRTM4 MEF2C MID1 MMP13 MYLK NEK6 NOG NPNT NPY1R OLFML2B OSR1 P4HA1 PAMR1 PGM5 PIK3R3 PITX2 PLA2G4A PMAIP1 PRSS23 RAB27B RAB31 RAB7B RARG RASGRP3 RASL12 RBM24 RDH5 RGS4 RIMS2 RTKN S100A4 SCUBE2 SLC16A10 SLC16A7 SLC27A6 SLC39A8 SLC6A17 SPARCL1 TFPI2 TKTL1 TMOD1 TMPRSS11A TNFAIP6 TNNI3 UHRF2 WASF1

Column: 12864_2022_8379_MOESM4_ESM.xlsx-AC-Unnamed_5; 12864_2022_8379_MOESM4_ESM.xlsx-AB_AC-Unnamed_5
Caption: the PPI network of A vs. B was reconstructed from 123 gene symbols (Figure **4**)  Additional file 4: Table S4. The data sets of protein–protein interactions
Genes (48): ARHGEF25 ASB9 BICDL1 BNC1 CD83 CERS6 COL4A5 COL4A6 COL5A2 COXFA4L2 CPM EVI2A FGF7 FGL2 GABRA4 GABRB1 GABRE GM2A GNG4 GPR68 HAS2 HCK HECW2 ICAM1 INHBE KCNK3 LHFPL6 LRRC3B MEF2C MID1 MYB NEK6 NPY1R NREP OLFML2B OSR1 PIK3R3 REEP2 S100A4 SCAMP5 SLC16A3 SLC39A8 SLC60A1 SLIT2 TCIM TMPRSS11A UQCR10 WNT5A

Column: 12864_2022_8379_MOESM4_ESM.xlsx-AC-Unnamed_9
Caption: the PPI network of A vs. B was reconstructed from 123 gene symbols (Figure **4**)  Additional file 4: Table S4. The data sets of protein–protein interactions
Genes (23): ARHGEF25 ASB9 BNC1 CD83 CERS6 COL4A5 COL4A6 COXFA4L2 CPM FGF7 GABRA4 GABRB1 GM2A GNG4 GPR68 HCK HECW2 INHBE LRRC3B MID1 OLFML2B SLC39A8 SLIT2

Column: 12864_2022_8379_MOESM4_ESM.xlsx-AC-Unnamed_10
Caption: the PPI network of A vs. B was reconstructed from 123 gene symbols (Figure **4**)  Additional file 4: Table S4. The data sets of protein–protein interactions
Genes (29): CD83 COL4A6 COL5A2 CPM FGL2 GABRA4 GABRB1 GABRE GM2A GNG4 GPR68 HCK HECW2 ICAM1 INHBE KCNK3 LRRC3B MEF2C MID1 NEK6 NPY1R OLFML2B OSR1 PIK3R3 S100A4 SLC16A3 SLIT2 TMPRSS11A UQCR10

Column: 12864_2022_8379_MOESM4_ESM.xlsx-AB_AC-Unnamed_9
Caption: the PPI network of A vs. B was reconstructed from 123 gene symbols (Figure **4**)  Additional file 4: Table S4. The data sets of protein–protein interactions
Genes (14): ARHGEF25 BNC1 CD83 FGF7 GABRA4 GABRB1 GM2A GNG4 GPR68 HECW2 INHBE LRRC3B MID1 SLC39A8

Column: 12864_2022_8379_MOESM4_ESM.xlsx-AB_AC-Unnamed_10
Caption: the PPI network of A vs. B was reconstructed from 123 gene symbols (Figure **4**)  Additional file 4: Table S4. The data sets of protein–protein interactions
Genes (17): GABRA4 GABRB1 GABRE GM2A GPR68 HECW2 INHBE KCNK3 LRRC3B MID1 NEK6 NPY1R OLFML2B OSR1 PIK3R3 S100A4 TMPRSS11A
